Paper: PMC11888124
Gene lists read by software from the paper's tables and supplementary files (Rummagene). Names were converted to human gene symbols, whatever the organism studied; row order is not kept.

Column: HEM3-9-e70093-s005.xlsx-Younger-geneList
Genes (15): BCL2, BCL6, CD79A, CREBBP, EP300, EZH2, GNA13, ID3, KMT2D, MEF2B, MYD88, PRDM1, TCF3, TNFAIP3, TNFRSF14

Column: HEM3-9-e70093-s005.xlsx-Elderly-geneList
Genes (17): BCL2, BCL6, CARD11, CD79A, CD79B, CREBBP, EP300, EZH2, GNA13, ID3, KMT2D, MEF2B, MYD88, PRDM1, TCF3, TNFAIP3, TNFRSF14
